Paper: PMC5485162
Source: Rummagene, which extracts columns of genes from supplementary tables. Genes are given as human symbols even where the study used another organism, and not in the table's order.

Column: PATH-242-206.nxml--Gene
Caption: their promoters than genes showing no differences in expression (Fisher's exact test: p = 0.04**3**)  Number of putative CIC binding sites identified in the promoter regions of high‐confidence candidate target genesMATN2ETV4SLC13A3SPRED2TPD52L1PLS3PTPN9ZNF219ETV1LPAR1DUSP6SHC4ETV5SCN9AENPP2NKAIN2SPRY4BTBD3EPHA2GLIPR1PRPS1SHC3GPM6BDUSP4SPRED1EDIL3FOSL1RAB31COL2A1CCND1NUDT7GPR3GNG11EVI2APLPPR5CRABP1RAET1EMFSD2ATRAPPC9
Genes (39): BTBD3, CCND1, COL2A1, CRABP1, DUSP4, DUSP6, EDIL3, ENPP2, EPHA2, ETV1, ETV4, ETV5, EVI2A, FOSL1, GLIPR1, GNG11, GPM6B, GPR3, LPAR1, MATN2, MFSD2A, NKAIN2, NUDT7, PLPPR5, PLS3, PRPS1, PTPN9, RAB31, RAET1E, SCN9A, SHC3, SHC4, SLC13A3, SPRED1, SPRED2, SPRY4, TPD52L1, TRAPPC9, ZNF219

Column: PATH-242-206-s016.xls-Table_S8A-Unnamed_2
Caption: Table S8. Functional enrichment results for genes differentially expressed in CIC‐deficient samples. (a) All DE genes, testing enrichment for Gene Ontology (GO) biological processes. (b) Genes whose expression increases in CIC‐deficient samples, testing enrichment for Hallmark gene sets and Oncogenic signatures. (b) Genes whose expression decreases in CIC‐deficient samples, testing enrichment for Hallmark gene sets and Oncogenic signatures  Click here for additional data file
Genes (110): ABCA8, ADAMTS1, ADAMTS3, AGAP2, AKT3, ANXA1, AOX1, APOBEC3G, BICC1, C1orf56, CARD16, CCDC80, CHRDL1, CLEC2B, COL21A1, COL2A1, COL8A1, COLEC12, CRABP1, CSAG1, CTSO, CYP1B1, DDR2, DEPP1, EBF1, EEF1A2, ELANE, EPHA7, ETV4, EVI2A, EVI2B, FAS, FHL1, FLNA, FLNC, FLRT2, GEM, GLIPR1, GLT8D2, GPM6B, GREM1, GYPC, HDAC9, HSPB3, ICAM1, IFI16, INSYN2B, ISL1, ITGB3, JPH3, KCNH5, KCNMA1, KCNT2, KLRC3, LILRB1, LIX1L, LRCH2, LYPD5, MAMDC2, MFSD2A, MOXD1, NAP1L3, NNMT, NPPC, PCDH9, PCDHB7, PDE11A, PIGZ, PLXDC2, PODN, PRAME, PRDM6, PRKCQ, PRRT1, PRSS23, PTX3, PYGM, RUMY2, S1PR1, SAGE1, SCN2A, SCN9A, SERPINF1, SERPING1, SFRP2, SHISAL1, SIGLEC8, SLC15A1, SLC8A1, SLIT2, SOCS2, ST8SIA6, SUN3, SYT11, TFAP2E, TLCD1, TLL1, TMEM47, TMOD1, TMTC1, TNFRSF19, TSPAN7, UGT3A2, VGLL3, WDR93, ZNF334, ZNF486, ZNF492, ZNF595, ZNF699

Column: PATH-242-206-s016.xls-Table_S8B-Unnamed_1
Genes (110): AARD, ACTN2, ADAMTS20, ADAMTSL3, AKAP6, ASPA, ASPNAT, ATP1B2, BAALC, BACH2, BAMBI, BCL2, CCM2L, CD79B, CDH15, CFP, CHRM5, CLUL1, CNTNAP1, CNTNAP4, COL2A1, CPEB1, CPED1, CR1, CRABP1, CYP27B1, DACT1, DCLK1, DIXDC1, DNMT3B, DOK2, ELMO1, EPM2A, ETV4, EVI2A, FAM124B, FAM133A, FAM178B, FAM228A, FMO1, FOXD2, FXYD4, GAS7, GFPT2, GGT5, GIMAP5, GJA9, GLDC, GLIPR1, GPM6B, GPR37, HSF2BP, IGFN1, KANK3, KCNH5, KLHL4, KRT5, LDB3, LMO1, LYVE1, MAMDC2, MAP1A, MEOX2, MFSD2A, MITF, MMP25, MMRN2, MOXD1, NFASC, NGFR, NPR1, PCDHGA12, PCDHGA9, PDE1C, PDE4B, PDE6B, PI3, PLN, PLP1, PMP22, PROSER2, PRPH, PTGER3, RAB23, RBMS3, RGS9, RIMS3, ROS1, S1PR4, SCARA5, SCN9A, SCUBE1, SHOX2, SLC5A4, SMTN, SOWAHA, SSBP2, ST6GAL2, TCEAL7, TEK, TENM4, TF, TMEM236, TMOD1, TNFSF13B, TRIM36, TUBA1A, VWF, WIF1, ZSCAN10
